Paper: PMC8818660
Source: Rummagene, which extracts columns of genes from supplementary tables. Genes are given as human symbols even where the study used another organism, and not in the table's order.

Column: JCSM-13-696-s001.xls-Table_S6-Unnamed_1
Caption: CTX injection. After quality control, a total of 67 121 cells were retained (Table **S7**)  Table S7. Summary of the scRNA‐seq data  Click here for additional data file
Genes (7): C6, C7, C3, C2, C5, C4A, C9
